Paper: PMC10690556
Source: Rummagene, which extracts columns of genes from supplementary tables. Genes are given as human symbols even where the study used another organism, and not in the table's order.

Column: BLOODA_ADV-2023-010561-mmc1.xlsx-Blood_lineage_antibody_panel-Unnamed_0
Caption: Supplemental Data
Genes (4): CD8A, CD4, CD19, PTPRC
